Paper: PMC9377270
Gene lists read by software from the paper's tables and supplementary files (Rummagene). Names were converted to human gene symbols, whatever the organism studied; row order is not kept.

Column: IPHB_60_2106251.nxml--Primers
Caption: 5 up-regulated genes and the top 5 down-regulated genes with the most significant differences (**Table 3**)  The genes with the most significant differential expression in the differential gene expression volcano plotCEACAM7FGFBP1ALPPALPGLCN15SLFN5MESTFCGBPDNHD1HIST1H2BJ
Genes (7): CEACAM7 SLFN5 ALPG DNHD1 MEST FGFBP1 GAPDH

Column: IPHB_60_2106251.nxml--Gene_ID; IPHB_60_2106251.nxml--Gene_name
Genes (10): FCGBP ALPG CEACAM7 MEST DNHD1 LCN15 FGFBP1 ALPP H2BC11 SLFN5
